Paper: PMC3458020
Gene lists read by software from the paper's tables and supplementary files (Rummagene). Names were converted to human gene symbols, whatever the organism studied; row order is not kept.

Column: pone.0044918.s005.docx-0-11; pone.0044918.s005.docx-0-12
Caption: compounds was then tested individually and 32 of these demonstrated more than 50% inhibition (**Tables S1**)  The layout of the 384-well plates used for the high-throughput screening of the 50,080 compound Chembridge DIVERSet library. Compounds were present as cocktails of 10 compounds each (10X cocktails). In total, fifty-two plates with 96 cocktails and one plate with 8 cocktails were screened. The wells are numbered according to the scheme below, where each well contains one cocktail and each cocktail is present twice for two independent measurements. Rows J-P in each plate were not used. Dc = displaced tracer control, Bk = blank, Nc = negative control and Pc = positive control.(DOCX)  Click here for additional data file
Genes (6): CLIC1, C6, TWF1, ACKR2, HMX1, ATP5PF
